Paper: PMC13552315
Gene lists read by software from the paper's tables and supplementary files (Rummagene). Names were converted to human gene symbols, whatever the organism studied; row order is not kept.

Column: v1.xml-Table_1-TFs
Genes (8): BMAL1, BHLHE40, BHLHE41, NR1D1, HLF, NR1D2, NFIL3, CLOCK
